Paper: PMC7126587
Gene lists read by software from the paper's tables and supplementary files (Rummagene). Names were converted to human gene symbols, whatever the organism studied; row order is not kept.

Column: main.nxml--Gene
Genes (10): C2 MT-ATP6 MT-ATP8 MT-ND1 MT-ND2 MT-ND3 MT-ND4 MT-ND4L MT-ND5 MT-ND6
